Paper: PMC11723954
Gene lists read by software from the paper's tables and supplementary files (Rummagene). Names were converted to human gene symbols, whatever the organism studied; row order is not kept.

Column: 41467_2025_55822_MOESM1_ESM.pdf-12-Gene_name; 41467_2025_55822_MOESM12_ESM.xlsx-Figure_3b-Gene
Genes (6): OAS2, MX2, IFIT1, RSAD2, IFIT3, OAS1

Column: 41467_2025_55822_MOESM6_ESM.xlsx-Differential_ISGs_HFF_to_hESC-gene_ID; 41467_2025_55822_MOESM6_ESM.xlsx-Differential_ISGs_HFF_to_hESC-gene_name; 41467_2025_55822_MOESM12_ESM.xlsx-sup_Figure_1f-Symbol
Genes (298): IFIT1, SMAD3, RBCK1, OGFR, PLIN2, PUS1, BCL2L14, GALNT2, PIM3, STARD5, ETV6, PNPT1, NUP50, TAP2, HERC6, ANXA2R, TRIM56, IL17RB, HLA-E, GLRX, OAS3, PRKD2, GBP2, ABTB2, AMPH, BAG1, CSRNP1, CPT1A, IFITM1, IGFBP2, DDIT4, MX2, FNDC4, AKT3, ST3GAL4, GPATCH11, SLC25A28, WHAMM, DCP1A, RIPK2, TLR3, CD74, FLT1, CDKN1A, RTCB, LGALS9, B2M, OAS1, RNF19B, BCL3, TDRD7, SHFL, TNFRSF10A, ISG20, LGMN, BST2, MT1G, JUNB, HLA-C, IRF1, CCNA1, IFI35, MT1F, PDK1, ANKFY1, PABPC4, DUSP5, TRIM25, B4GALT5, SERPINB9, SP110, ADAR, CASP7, MAX, ADM, ATP10D, SAMHD1, CDK17, DHX58, HK2, EHD4, GEM, SERPINE1, MT1X, MOV10, N4BP1, SPSB1, SOCS1, MYOF, EPSTI1, STAT1, JAK2, APOL6, TRIM38, CDK18, OAS2, TRAFD1, IFNGR1, COMMD3, GCH1, GJA4, NDC80, VMP1, NOS2, UBE2L6, IFIT5, TIMP1, MAFF, IRF9, PARP12, PFKFB3, FBXO6, LRG1, FZD5, GCA, GK, GTPBP2, ENPP1, RASGEF1A, PSMB8, LGALS3, ZNF107, MT1H, LAP3, XAF1, APOL3, MYD88, UBA7, TYMP, ABLIM3, MARCKS, CCND3, CX3CL1, CASP1, NFIL3, BUB1, CCL2, DTX3L, SAT1, TXNIP, SLC25A30, SLC15A3, MVB12B, MTHFD2L, EIF2AK2, HEG1, NPAS2, GAK, GBP3, IFIT3, RASSF4, RBM25, IFI6, TCF7L2, RNF213, ZC3HAV1, SNN, MAP3K14, FUT4, HELZ2, UNC93B1, RAB27A, RNF24, COXFA4L3, EXT1, CHMP5, NCOA3, IMPA2, YBX3, ISG15, SCARB2, CYP1B1, PMAIP1, GBP4, VEGFC, AHNAK2, CNP, HESX1, EPAS1, GTPBP1, TENT5C, TENT5A, SUN2, TLK2, NAMPT, SECTM1, PPM1K, TNFAIP6, HES4, NAPA, IFIT2, PXK, TRIM5, GBP1, ACSL1, PMM2, ATF3, GMPR, ERLIN1, ETV7, CD9, THBD, SLFN12, JADE2, LY6E, ODC1, WARS1, NMI, NT5C3A, TNFSF13B, BTN3A3, PLSCR1, IFI44L, IL15, PLAAT4, ARHGEF3, FNDC3B, DDX3X, SIRPA, ULK4, BLZF1, ZBTB21, PI4K2B, TRIM21, HPSE, SERPING1, STAT2, RIGI, CCDC92, PTMA, SOCS2, BLVRA, CD274, RSAD2, IFITM3, SSBP3, GLIPR2, C4orf33, PSMB9, IL15RA, DDX60, PNRC1, IFNLR1, TNFAIP3, SAMD4A, ELF1, TAP1, PLEKHA4, SLC16A1, MICB, SCO2, LIPA, BATF2, KIAA0040, IFITM2, ALYREF, MAP3K5, SLFN5, TBX3, SPTLC2, VAMP5, C1S, MAFB, PML, IFI16, PHF11, CRY1, SPATS2L, CYTH1, IRF2, TMEM51, IRAK4, MASTL, CMTR1, TRIM14, RNF114, PDGFRL, APOL2, MCL1, TMEM140, FKBP5, CXCL11, APOBEC3G, OPTN, IL6ST, CLEC2B, DYNLT1, ARG2, IFIH1, IRF7, RPL22, ALDH1A1, SLC1A1, MX1, IFI27, MCUB, CEBPD, BMAL1

Column: 41467_2025_55822_MOESM9_ESM.xlsx-Primers-Target
Genes (14): ACTB, GAPDH, MX2, ISG15, IFI6, OAS1, OAS2, IFIT1, STAT3, MX1, RSAD2, IFIT3, STAT1, IFIT2

Column: 41467_2025_55822_MOESM12_ESM.xlsx-Figure_1a_left-name
Genes (11): MX1, ISG15, IFIT3, IFNL1, IFI6, IFNL3, IFIT1, OAS2, STAT1, IFIT2, OAS1

Column: 41467_2025_55822_MOESM12_ESM.xlsx-Figure_1a_right-genes
Genes (5): IFI27, ISG15, BST2, IFI6, OAS1

Column: 41467_2025_55822_MOESM12_ESM.xlsx-Figure_1b_left-name
Genes (15): MX1, IFI6, OAS3, OASL, IRF1, IFIT2, JAK2, BATF2, IFIT3, STAT1, ISG15, OAS2, IRF7, OAS1, IFIT1

Column: 41467_2025_55822_MOESM12_ESM.xlsx-Figure_1b_right-genes
Genes (12): PARP10, MYD88, TLR3, IRF7, COL8A2, MID2, WFDC1, OAS1, COL3A1, FRAS1, PARP9, KIT

Column: 41467_2025_55822_MOESM12_ESM.xlsx-Figure_1c-ISG
Genes (70): STAT1, VEGFC, RIGI, IFI6, SPSB1, PLSCR1, RSAD2, XAF1, IFI44L, TYMP, JAK2, IFI44, MX1, IRF1, IFIT3, EIF2AK2, ISG20, TRIM38, CASP7, IFIH1, TRIM25, DHX58, BATF2, TRIM5, HES4, OASL, SLC25A28, SP110, MICB, TAP2, HERC6, CD274, IRF9, UBA7, PARP12, GMPR, OAS2, ETV7, EPSTI1, UNC93B1, IFITM3, PARP9, TAP1, JUNB, DTX3L, IRF7, LGALS9, IFIT1, DDX60, ZC3HAV1, ISG15, TMEM140, HELZ2, TNFSF13B, TRIM21, PIM3, ATF3, OAS3, IFIT2, MX2, IFIT5, IFI27, PSMB9, UBE2L6, RTP4, APOL2, MYD88, IFI35, OGFR, OAS1

Column: 41467_2025_55822_MOESM12_ESM.xlsx-Figure_1d_left-name
Genes (11): MX1, ISG15, STAT1, SAMHD1, IFIT1, IFIT2, BST2, OAS3, OAS1, OASL, IFI6

Column: 41467_2025_55822_MOESM12_ESM.xlsx-Figure_1e-ISGs
Genes (57): MX1, PSMB9, MX2, MYD88, IFI16, RSAD2, TRIM5, STAT1, TRIM25, RNF114, OAS3, STAT2, TAP1, DTX3L, IFIT1, TAP2, RNF213, IFIH1, HLA-E, OGFR, LAP3, MAFF, PLEKHA4, TDRD7, HERC6, DDX60, PARP12, NMI, GBP1, ZC3HAV1, PML, IFIT5, CD274, OAS2, SP110, IFIT3, OAS1, PLSCR1, ISG15, JUNB, SAMHD1, SECTM1, TRIM21, APOL2, BST2, EIF2AK2, GTPBP1, IFIT2, IFI6, NAMPT, OASL, TYMP, UBE2L6, IFI35, TRIM14, HELZ2, PNPT1

Column: 41467_2025_55822_MOESM12_ESM.xlsx-Figure_1f_top-Unnamed_0
Genes (291): SCARB2, PNPT1, HLA-F, GTPBP1, BATF2, NUP50, MAP3K14, APOBEC3G, CCND3, ABCA9, RPL22, JUNB, SCO2, SOCS1, HSH2D, FKBP5, AMPH, OAS3, SMAD3, LGMN, CHMP5, IL15, ABTB2, RBM25, RNF19B, LIPA, OPTN, CCNA1, USP18, MICB, LMO2, ANKFY1, LY6E, LGALS3, STAT2, IFIH1, SSBP3, SNN, CRY1, SOCS2, CDKN1A, CYP1B1, GCA, ZC3HAV1, NDC80, FBXO6, HES4, MAFB, HLA-G, ERLIN1, SAMD4A, APOL3, ACSL1, OAS1, ALYREF, MT1H, LGALS9, HLA-E, GJA4, UBE2L6, SLFN5, SP110, AIM2, STAT1, DDIT4, GCH1, BLZF1, GALNT2, ZNF107, DHX58, OGFR, GPX2, TRIM38, DYNLT1, TRIM25, RIPK2, HK2, HEG1, ELF1, MT1X, ETV7, STARD5, PTMA, TBX3, TYMP, IDO1, ISG15, LRG1, WHAMM, SERPINE1, B4GALT5, FZD5, AKT3, PSMB8, PSMB9, MAB21L2, SLC15A3, CSRNP1, CYTH1, NFIL3, FUT4, OAS2, TAP1, ETV6, EPAS1, TXNIP, DTX3L, RNF213, SLC1A1, RNF24, BLVRA, DDX60, CCL4, CCL5, ARG2, SAT1, TNFRSF10A, IGFBP2, GLRX, IL15RA, KIAA0040, LAP3, AHNAK2, EHD4, IFIT2, UNC93B1, CLEC4D, IFITM2, RASSF4, C4orf33, PUS1, PPM1K, ADM, TREX1, NMI, IRF7, NCOA3, IFI6, SLC16A1, CEACAM1, EXT1, FNDC4, RSAD2, DCP1A, MAP3K5, BCL3, B2M, APOL6, SUN2, CD38, HERC6, MYOF, IL17RB, RIGI, IFITM3, RAB27A, PNRC1, TNFAIP6, TLK2, TMEM255A, THBD, EPSTI1, MAFF, TRIM56, PIM3, MTHFD2L, GBP4, MAX, PDK1, IMPA2, PABPC4, CEBPD, SPTLC2, NOS2, TLR3, PLEKHA4, IFIT3, VAMP5, IFI16, PFKFB3, IFIT5, IFI35, ZBTB21, GK, TMEM51, NOD2, IFI27, JAK2, DDX3X, TRIM5, IRF1, FNDC3B, FLT1, SPSB1, RNASE4, CD9, HELZ2, PDGFRL, MCOLN2, MYD88, PARP12, PMM2, MARCKS, PLSCR1, CXCL11, ODC1, GMPR, C1S, UBA7, TRIM21, HPSE, SLC25A30, GLIPR2, ADAR, SERPING1, IRAK4, RNF114, SLFN12, VMP1, BCL2L14, CX3CL1, BST2, BMAL1, CCL2, IRF9, TIMP1, MX2, SAMHD1, MT1G, IL6ST, CCDC92, IFI44L, TNFAIP3, RASGEF1A, ARHGEF3, IFNGR1, PML, ULK4, ENPP1, CPT1A, ATF3, PXK, IFITM1, EIF3L, MOV10, SLC25A28, DUSP5, BUB1, MX1, ISG20, COMMD3, APOL2, NAPA, ST3GAL4, PI4K2B, CASP7, MT1F, EIF2AK2, N4BP1, XAF1, PMAIP1, TNFSF13B, MCL1, GPATCH11, CTCFL, PHF11, TCF7L2, GTPBP2, PADI2, SIRPA, CNP, TAP2, ANXA2R, OASL, SPATS2L, PRKD2, RBCK1, GAK, ZNF385B, BAG1, IFNLR1, MASTL, TDRD7, SERPINB9, CD74, HESX1, IFIT1, TRAFD1, SECTM1, TRIM14, IRF2

Column: 41467_2025_55822_MOESM12_ESM.xlsx-Figure_1f_bottom-Unnamed_0
Genes (268): LY6E, GMPR, MICB, ZNF107, CDK18, MYOF, IL15RA, ERLIN1, EIF2AK2, IL17RB, RNF19B, NDC80, IFIT1, C1S, MT1M, TCF7L2, EIF3L, SECTM1, CCL2, ISG20, CPT1A, PSMB9, MT1X, PNPT1, ANKFY1, TRIM34, GTPBP1, EPSTI1, TIMP1, GCA, CD9, ENPP1, TRIM14, IDO1, UBA7, DCP1A, B4GALT5, IRF2, GEM, HEG1, TNFAIP6, SUN2, MAFF, MAFB, CASP1, DDX60, IFI27, NMI, IFITM3, GAK, CYTH1, TRIM38, ALYREF, GALNT2, MX1, NAPA, MAP3K5, IFI44L, IFITM1, FNDC4, IL15, HELZ2, TNFSF10, GCH1, LGALS3, GBP3, AHNAK2, APOBEC3G, IFITM2, ATP10D, ZC3HAV1, DDX3X, MOV10, SLFN5, GLRX, CLEC2B, RNASE4, SPATS2L, ACSL1, IRF9, CD38, RTP4, BST2, IFNLR1, ALDH1A1, OGFR, OAS3, TRIM21, RAB27A, HLA-C, IGFBP2, TLK2, TRIM56, COXFA4L3, LGMN, IFIT2, PLEKHA4, PIM3, MTHFD2L, MT1F, SCARB2, TRIM5, FKBP5, MCL1, DUSP5, NUP50, IFI6, GBP2, ANXA2R, GBP5, PXK, APOL3, ST3GAL4, CNP, CEACAM1, PUS1, BLVRA, PLIN2, TYMP, IFIT3, TXNIP, PI4K2B, N4BP1, FZD5, COMMD3, RBM25, ABLIM3, SPTLC2, ARG2, VMP1, PSMB10, PLSCR1, MVB12B, PABPC4, TRAFD1, ATF3, BLZF1, MAP3K14, BATF2, FBXO6, VAMP5, UNC93B1, PRKD2, TMEM140, CHMP5, ADAR, PMM2, MARCKS, IFI30, IMPA2, HPSE, PPM1K, SOCS2, ZBTB21, AKT3, ODC1, TNFSF13B, IRF1, MCOLN2, GBP4, TMEM51, HSH2D, NFIL3, RNF213, CXCL11, STARD5, ISG15, TDRD7, DHX58, RNF24, CCL5, SSBP3, SPSB1, SERPINB9, RPL22, LMO2, FNDC3B, WHAMM, RIGI, LIPA, PFKFB3, C4orf33, CSRNP1, CEBPD, STAT2, ARHGEF3, B2M, TNFAIP3, LAP3, ETV7, TBX3, LGALS9, CD74, TNFRSF10A, EPAS1, SNN, KIAA0040, BTN3A3, IFI16, NCOA3, NPAS2, NAMPT, SLC25A30, RSAD2, DDIT4, NOD2, APOL6, TRIM25, VEGFC, SLC15A3, DTX3L, IFIT5, AMPH, IFIH1, GTPBP2, RNF114, CD274, SAT1, GLIPR2, UBE2L6, GK, FUT4, HLA-F, RIPK2, MAX, GBP1, JUNB, BCL2L14, CCL8, BCL3, CRY1, CCDC92, OASL, PNRC1, PTMA, SLC1A1, IFI44, CDK17, SLC25A28, BUB1, SIRPA, SLFN12, OPTN, SP110, OAS1, ULK4, TAP1, PHF11, DYNLT1, ADM, FLT1, ELF1, ABTB2, CXCL10, RASSF4, MX2, USP18, EHD4, HLA-E, IL1RN, XAF1, APOL2, IL6ST, IRF7, CYP1B1, PML, ANGPTL1, SMAD3

Column: 41467_2025_55822_MOESM12_ESM.xlsx-Figure_2a-Gene
Genes (9): IFI6, STAT1, IFIT1, IFIT2, OAS1, IFIT3, OAS2, MX1, ISG15

Column: 41467_2025_55822_MOESM12_ESM.xlsx-Figure_2b-Gene
Genes (9): STAT3, ISG15, IFIT1, IFIT3, MX1, IFIT2, IFI6, OAS1, OAS2

Column: 41467_2025_55822_MOESM12_ESM.xlsx-Figure_5c-_left-Unnamed_0
Genes (167): SHFL, CPA4, IFITM3, TAP2, DCUN1D3, SP110, HINT3, YWHAG, IFI35, LIX1L, MX2, MYD88, SOX9, DTX3L, BST2, SLC25A28, CSRNP1, ISG20, DDX60, HERC5, STYX, HERC6, HBEGF, TINAGL1, UBE2L6, OAS1, PSMB9, IFI6, RELT, SPART, GMPR, DHX58, CLDN12, ETV7, CANT1, PARP9, IRF7, IFIT3, CCL5, IFI44L, FUBP3, BAK1, SAMD9L, CSF1, CXCL12, HES4, KRT17, OASL, MARK2, PIM3, OAS2, ID3, RAB27B, SGPP1, SLC30A1, IRF1, UBA7, TYMP, UBXN2A, CASP7, NUFIP2, SLC2A3, C2CD2, ISG15, LYPLA1, OGFR, PLAAT4, IFNL1, ZNFX1, MEDAG, MICB, RO60, TRIM25, RCAN1, ZC3HAV1, CMPK2, ASPH, YRDC, RAB21, DDX60L, SP140L, PLSCR1, CMPK1, IL32, RNF7, EFR3A, TRIM38, RAP1B, SCO2, IRF9, JUNB, DPEP3, CBX1, IFNL3, HIPK3, PARP12, ELMO2, TNFSF13B, IGSF8, SFXN1, LHFPL2, TICAM1, IL11, ATF3, XAF1, IFIH1, TMEM41B, PITPNM2, SPSB1, ZMAT3, UNC93B1, PARP14, CACFD1, MAPRE1, CBL, EIF2AK2, IFIT1, TOR2A, IFIT5, LGALS9, APOL2, TRIM5, STAT1, PHTF2, SAMHD1, ZDHHC9, ENOPH1, SPHK1, PNRC2, LRRC58, SHPK, RDX, CEBPB, RIGI, EZR, FMNL2, FNDC3A, IGFBP6, CXCL1, IFI27, TMEM139, SYNGR1, SC5D, CISD2, IFIT2, MX1, STK10, HELZ2, EPSTI1, LIMD2, TRIM21, STING1, JAK2, NEK7, TAP1, RSAD2, OAS3, BATF2, SLC44A1, RET, CDC50A, TBC1D7, KLHL21, RSL24D1, ARL6IP1, LGALS3BP, PARP10

Column: 41467_2025_55822_MOESM12_ESM.xlsx-Figure_5c-_left-genelabels
Genes (20): IFI27, OAS3, OAS1, MX1, DHX58, ISG20, ISG15, IFI44L, IFIH1, IFIT1, IFIT3, EPSTI1, IRF7, XAF1, OAS2, STAT1, RIGI, OASL, IFI6, IFIT2

Column: 41467_2025_55822_MOESM12_ESM.xlsx-Figure_5c-_right-Unnamed_0
Genes (685): CSF1, RBPMS2, RAB21, LTBR, SMC2, BASP1, ATF5, PRSS23, OLFML3, PIAS4, BMPER, TCF7L1, BLOC1S2, SMIM7, ZDHHC9, PPP2R5A, PLK2, ARL8A, ANKIB1, ASPN, NEK7, ANXA3, LIX1L, PGAM1, TOR1AIP2, EIF2S3, SFXN1, REEP3, CYFIP2, TSPAN9, COL16A1, NIBAN1, NOP58, SFPQ, DKK3, HMOX1, PGAM4, TGS1, REEP5, RNF6, SLC25A4, PARP9, MT1B, TMEM41B, RSPO3, IFIH1, KCTD12, MZT1, GXYLT2, TNRC6B, RAP2A, SSX2IP, ID3, GASK1B, SARS1, SCAMP2, OGN, GRINA, PIP5K1A, DEK, CD151, MTDH, ZDHHC20, MAF, HACD1, GDI1, CSDC2, NUBP2, CAMKK2, ALDH18A1, RAPGEF1, PIM1, MYADM, RTN3, OTUD6B, CPEB1, KLF5, TRA2B, CCNC, ACTA2, SLC25A28, CSRNP1, CSPG4, PCYOX1L, TMEM119, EIF3H, BCAT1, CA11, SOX9, OTUD4, CXCL12, TRPS1, OTUD7B, ALDH1A1, RCC2, G3BP1, SSB, RRP9, ZBTB21, LMBRD1, CIPC, ARL2BP, SC5D, MTMR9, TSPAN18, SH3BP5, CHAC1, ETV1, DDAH1, PDK2, PCGF3, RBMS1, FHIP1A, ADAMTS5, NUCB1, EPSTI1, JMY, ZBTB18, FMNL2, CCDC80, RACGAP1, ANKRD1, KANK2, SCMH1, SNX25, SEPTIN11, GMCL1, AKAP12, MT1M, DCAKD, MEGF9, MTSS2, NES, LRRC58, EIF2AK2, MRPL58, TRIP4, NPEPL1, MAPRE1, CYLD, CASP6, HIPK3, HTRA3, PMP22, PHTF2, PRSS12, FNDC3A, IGFBP4, YWHAB, GCLM, IGSF8, TSPAN6, CCDC34, CRK, IER5, UQCRFS1, CCNA2, SULF2, CMTM3, ISG20, PWP1, FIS1, PARP10, PTOV1, WDR4, ADK, IQGAP3, INHBB, STK39, YRDC, CPNE3, PCBP1, ARL10, ZNF280D, CDC42EP4, SGK1, SEPHS2, DDX3Y, KDELR3, CACYBP, ATP5F1C, CTIF, SPSB1, PDZD8, SPEG, RIGI, TSPYL2, CHST12, ZCRB1, RO60, ATOH8, AACS, POLR2M, SLC6A6, DCUN1D3, POLE3, REEP4, GPATCH2, SSBP3, SEPHS1, PPP3CA, SNX30, LRPPRC, INHBA, TOP1, ZCCHC10, EIF4EBP1, MGP, CMTM7, CADM1, ADD3, PDGFRB, STIL, PLA2G4A, RELT, IPO9, ZNF367, KLHL21, ALDH1L2, MAPDA, TUBA1B, FILIP1L, CHMP2B, TPX2, CDH2, MAPK6, FUBP3, ATP6V0E2, GNAO1, ID1, SCAF11, BLOC1S5, NECTIN2, MSMO1, TSEN34, ODC1, DLC1, HELZ2, JUNB, ZMAT3, CDC42, NME4, RAP1B, LASP1, EMP2, SERINC3, FAM111A, KBTBD6, NFIB, UBE2L5, HBP1, YWHAH, ARHGAP11A, MARK2, BCL6, DUSP12, ADGRA2, BMP2K, CLDN12, PDZD2, ZNF217, ADAMTS12, SLC30A1, MARCKSL1, TUBA1A, HOXA10, NLGN2, MTHFD2, ZMYND11, CRIM1, MAN2A1, AQP1, SYAP1, IMPA2, NADK2, NEK4, SPIRE1, SRP19, BICD2, SAMD9L, SCD, MCM3, TPCN1, SPART, PLS3, FBXO28, IGF2BP3, TRIB3, MYLK, FLOT1, PTEN, ZBTB20, SENP1, SLC25A22, GMPR, GREM2, ALG11, ME1, CASP8AP2, XPO6, LHFPL2, CKAP4, SYDE1, HMGA2, ZC3HAV1, PDGFC, C6orf120, ECI2, RTN4, CXCL6, NME1, SEC23A, ACTN1, TICAM1, STING1, CSNK2A1, TFRC, RRAS2, IL33R, XRN1, LIMA1, METRNL, PRRX1, BICC1, NAP1L1, CMPK1, LRRC8A, ANTXR1, STT3B, DIAPH3, MIB1, MTAP, PODNL1, HBEGF, PDCD4, PNRC2, FEM1B, DDIT3, EREG, PBXIP1, DYRK3, IRF7, MT-ND2, ARL6IP1, M6PR, HAUS4, USP25, PTPN1, EEA1, MT1F, ASAP1, ZDHHC21, RSL24D1, TRIM25, PIK3R2, RLIM, YWHAG, SLC44A1, TMED10, GPR146, EHD3, CCN1, PURA, NOL6, EAF1, H1-0, UBA7, ANKRD13A, FUCA2, MET, METAP1, DDX21, FGF5, NPM1, LOX, MYBBP1A, MLEC, C2CD2, PKP4, NCAM1, ZNF362, DPY19L1, BCL2L1, NIBAN2, KCTD10, IRF9, SPARC, GAMT, TNPO3, TPM4, ZNF770, ATXN7L3B, HEATR1, TCAF1, PBDC1, TMEM248, CPA4, MYO1E, PDLIM1, RAB27B, AIF1L, EID1, PNPLA2, MYO10, BMPR2, AIP, GLYR1, ARHGAP11B, YWHAQ, CEBPB, IRF1, FLNC, AK2, TOR2A, MTPN, SGPP1, SLF2, TMEM184C, C1QTNF1, YWHAE, CLCN4, HSPA4L, MAST4, BOP1, PHF20, DNAJA2, VARS1, WNK1, RCAN1, SELENOW, STX5, LONP1, ATP1B1, TMEM140, LAP3, NCS1, SETD7, DHX58, SKAP2, ATF4, RTP4, MMP14, CBX1, SH3PXD2A, WDR6, JUN, CAV1, SECISBP2L, KPNA6, IPO11, MT1E, TXNL1, NUFIP2, PHYKPL, AHNAK, CNOT9, CTXN1, ADM, CRABP2, UGCG, CHRAC1, IMP3, GADD45G, EPHB3, TSPAN4, UBE2L6, TBX15, DTX3L, LGALS3BP, PSEN1, JDP2, MYBL2, ANO8, DCBLD2, OGFR, NUP43, SESN2, NADK, CERCAM, RFLNB, FAM216A, HINT3, TAP1, TTYH3, NCKAP5L, EML4, PTAR1, ZFAND5, SLC4A2, LAPTM4A, NARS1, ELMO2, SLC7A3, KCNK2, SLC7A1, PDSS2, PLA2G12A, KPNB1, POLQ, DUSP14, FSTL1, MMP2, ENPP2, ARHGAP29, GARS1, EPHB6, CISD2, TMEM109, NACC2, UBQLN1, DNAJA1, PIM3, EZR, TBC1D7, CCN2, UHMK1, SLC1A4, SEC13, ZCCHC24, MOB1A, GOLGB1, RARG, TRIB2, IFT46, SRM, FZD2, MORN4, TULP4, IFIT3, HIF1A, NMT2, TUBB6, ATIC, LYPLA1, POFUT2, COL4A1, MAGEH1, ANKH, PPIP5K2, ELAVL1, GBA1, EPB41L3, SERBP1, MT2A, TMEM184B, DCK, RNF7, THBS2, THSD7A, UBXN2A, IER3, IFIT2, STK10, ZNFX1, PAFAH2, SOD3, BPNT2, ZFTA, CFL2, NDFIP2, NFATC4, TK1, MSN, MAT2A, MXRA8, ANXA1, PRPF8, SMAP1, CDK7, SPRYD7, BAZ1A, ABL2, SPTBN1, LIN7C, IFITM1, PLSCR1, GINS1, SQSTM1, VIM, PHLDA1, TRIP11, USP22, COX7A2L, RPS6KC1, RRM2, EXOC5, GSN, ABHD5, AUP1, NRAS, GAS2, TM4SF1, SACS, CD34, BAK1, CDKN1B, AXL, WDR55, TBC1D12, LIMD2, LGALS8, TINAGL1, CSNK1G1, DLG5, CBFB, NRP1, ZNF518A, VOPP1, APPBP2, NOP9, AJUBA, RBL2, CELF2, C5orf24, TRIM21, KIF3B, AGO2, MAD2L1, ISG15, CAVIN2, PCK2, STYX, HPRT1, TGFBR3, CA5B, GXYLT1, KCMF1, UBE2F, GAS1, RIN2, CD274, KIF26B, CEP43, PTPN12, ATP6V0A1, FLVCR1, TNFSF13B, EFR3A, HNRNPK, PTGIR, SERPINF1, CD2AP, ATF3, SLC38A6, PRDM11, HDGFL3, IL11, HMGN1, CTNNB1, ZFP90, IGFBP5, ASPH, SENP2, NISCH, MEDAG, MAFK, TFG, GADD45A, MT1X, RC3H2, ITM2B, CREB5, NFIX, MCU, SNTB2, CANT1, NLN, DDIT4, EMILIN1, DHRS3, ENOPH1, VGLL3, FRAT2, GNPTAB, TMCC3, CTSB, MKI67, UNC93B1, PAICS, SAT1, LATS2, E2F7, NSUN2, ASNS, RHOB

Column: 41467_2025_55822_MOESM12_ESM.xlsx-Figure_5c-_right-genelabels
Genes (6): IFIT2, IRF7, IFIT3, IFIH1, IFITM1, ISG15

Column: 41467_2025_55822_MOESM12_ESM.xlsx-sup_Figure_1c-gene
Genes (7): IFIT1, OAS1, IFIT2, IFIT3, ISG15, OAS2, IFI6

Column: 41467_2025_55822_MOESM12_ESM.xlsx-sup_Figure_1d-gene
Genes (6): IFIT2, OAS2, ISG15, IFIT3, OAS1, IFIT1

Column: 41467_2025_55822_MOESM12_ESM.xlsx-sup_Figure_1e_bottom-Symbol
Genes (100): IMPA2, IFI6, PHF11, RIGI, IFIT2, SOCS2, MCL1, EIF2AK2, IFI35, TRIM5, MICB, ISG20, ATF3, HERC6, TDRD7, CASP7, UBE2L6, MOV10, ADM, ARG2, BATF2, IRF2, IRF9, MYD88, GCA, ETV7, IFIH1, TAP1, TAP2, OAS2, GALNT2, STAT1, CD274, ERLIN1, PSMB9, TYMP, TRIM25, SERPINE1, DDX60, RSAD2, LGALS9, IFI44L, CMTR1, SP110, OGFR, RBM25, SLC25A28, SAT1, DTX3L, MX1, SIRPA, TMEM140, TNFSF13B, TRIM56, SPSB1, IRF1, IFI44, PRKD2, OASL, JAK2, ZBTB21, CSRNP1, APOL2, OAS3, ZC3HAV1, GMPR, XAF1, HLA-E, IFIT3, HES4, SCO2, TIMP1, PIM3, PLSCR1, MAX, RIPK2, JUNB, ANKFY1, ABLIM3, TRIM38, SSBP3, UNC93B1, IFIT5, HELZ2, RTCB, TRIM21, NPAS2, FKBP5, UBA7, SCARB2, ATP10D, EPSTI1, DHX58, IFITM3, IFI27, IFIT1, PARP12, NDC80, PFKFB3, OAS1

Column: 41467_2025_55822_MOESM12_ESM.xlsx-sup_Figure_1e_bottom-name
Genes (6): IFIT1, IFI6, IFIT3, OAS2, STAT1, OAS1

Column: 41467_2025_55822_MOESM12_ESM.xlsx-sup_Figure_1f-name
Genes (10): IFITM1, IFNLR1, CCDC92, CDKN1A, CD74, BST2, ALDH1A1, MT1G, MT1F, SERPINE1
